Gene lists read by software from the paper's tables and supplementary files (Rummagene). Names were converted to human gene symbols, whatever the organism studied; row order is not kept.

Genes (2328): AASS, AATF, ABAT, ABCA8, ABCB8, ABCF2, ABCG5, ABHD4, ABI2, ABI3BP, ABLIM1, ABO, ABRACL, ABT1, ABTB3, ACKR3, ACOT13, ACOX2, ACP3, ACSBG2, ACSF2, ACSL4, ACSL6, ACSM1, ACSM3, ACTG2, ACTL6A, ACTR5, ACYP1, ADA2, ADAD1, ADAM12, ADAM18, ADAM32, ADAMTS12, ADAMTS16, ADAMTS17, ADAMTS5, ADAP1, ADARB1, ADCY1, ADCY5, ADCY9, ADGRB2, ADGRF4, ADGRG1, ADH5, ADHFE1, ADPGK, ADRA2A, AFAP1, AFF1, AFF4, AGA, AGER, AGO3, AGPAT4, AGTRAP, AHCY, AHI1, AHNAK, AIDA, AIF1L, AIG1, AIP, AKAP12, AKAP9, AKR1B1, AKR1C1, AKT2, ALCAM, ALDH1A2, ALDH2, ALG13, ALKAL2, ALOX15, ALOX5, AMH, AMHR2, AMIGO2, AMOTL2, AMY2B, AMZ2, ANK2, ANKAR, ANKH, ANKRA2, ANKRD18A, ANKRD22, ANKRD24, ANKRD29, ANKRD36, ANKRD36B, ANKRD36C, ANKRD9, ANO10, ANO6, ANP32B, ANP32E, ANTXR1, ANXA3, ANXA4, ANXA7, AP2A2, AP4E1, AP4M1, AP5M1, APAF1, APBB1, APBB3, APOBEC2, APOBEC3C, APOBEC3F, APOBEC3G, APOL1, APOL6, APOOL, APPBP2, APPL2, ARAF, ARFGAP2, ARGLU1, ARHGAP10, ARHGAP15, ARHGAP18, ARHGAP28, ARHGAP31, ARHGAP42, ARHGAP8, ARHGEF28, ARHGEF33, ARHGEF40, ARHGEF6, ARID1A, ARID1B, ARID5B, ARL4D, ARMC12, ARMCX2, ARMCX4, ARNT2, ARPIN, ARPP21, ARRDC3, ARSK, ART3, ASB13, ASB6, ASB8, ASH1L, ASPN, ASPRV1, ASPSCR1, ASS1, ASTN1, ATAD3C, ATAD5, ATF3, ATG2A, ATG7, ATM, ATOX1, ATP10B, ATP11A, ATP1A1, ATP1A4, ATP2B2, ATP2B4, ATP5MF, ATP5PB, ATP6V0A4, ATP6V0E2, ATP6V1D, ATP6V1E1, ATP6V1F, ATP7B, ATP8B2, ATPSCKMT, ATRAID, ATXN7L3, AURKAIP1, AURKC, AVEN, AVIL, AXL, B2M, B3GALT5, B3GNT7, BACE2, BAIAP2L1, BARHL1, BARX2, BBLN, BBX, BCAR3, BCAS1, BCAS2, BCAT1, BCKDHB, BCL2, BCL2L2, BCL9, BCO2, BEND6, BEX1, BEX2, BEX3, BEX4, BEX5, BICD1, BIK, BIN1, BIRC3, BIRC5, BMI1, BMP1, BMP3, BMP6, BMPR2, BOC, BORCS5, BPIFC, BPNT2, BRDT, BRI3, BRIX1, BRMS1, BRPF3, BTBD7, BTC, BTD, BTG1, BTG2, BTN2A2, BTN3A1, BTN3A2, BTN3A3, BUB1, BUB3, C11orf96, C13orf42, C14orf39, C14orf93, C17orf100, C19orf53, C1QTNF3, C1QTNF7, C1RL, C1orf115, C1orf141, C1orf198, C22orf31, C22orf39, C2CD2, C5orf24, C5orf47, C6orf52, C6orf62, C8orf58, CA1, CA10, CA11, CABYR, CACHD1, CACNB3, CACYBP, CADM1, CALD1, CAMK2B, CAMK2D, CAMKK2, CAMSAP2, CAP2, CAPN2, CAPN6, CAPN8, CAPNS1, CAPS2, CARD16, CARD8, CARF, CARHSP1, CASKIN1, CASP4, CASP9, CASR, CAST, CASTOR1, CATSPER2, CAV2, CAVIN1, CBX5, CBX6, CCDC117, CCDC124, CCDC125, CCDC134, CCDC141, CCDC144A, CCDC146, CCDC157, CCDC167, CCDC181, CCDC187, CCDC28B, CCDC57, CCDC59, CCDC63, CCDC68, CCDC69, CCDC73, CCDC80, CCDC86, CCK, CCND1, CCND2, CCNG1, CCNI, CCNI2, CCNJL, CCNK, CCNL1, CCT5, CD22, CD276, CD300LB, CD44, CD63, CD99L2, CDC25A, CDC25C, CDC34, CDC42, CDCA7, CDCA7L, CDH13, CDK10, CDK11B, CDK14, CDK19, CDK7, CDO1, CDX2, CEACAM5, CEBPZOS, CELF5, CEMIP, CENATAC, CEP192, CEP55, CERK, CES1, CES2, CFAP184, CFAP263, CFAP44, CFAP70, CFAP91, CFH, CFHR1, CFI, CFLAR, CHAMP1, CHCHD5, CHD7, CHEK2, CHGB, CHL1, CHMP4C, CHP2, CHRAC1, CHRD, CHRM3, CHRNA3, CHST14, CHST15, CHST2, CHST3, CHST8, CIITA, CILP, CKB, CKS2, CLCN3, CLDN1, CLDN10, CLDN18, CLEC2D, CLHC1, CLIC1, CLIC6, CLMB, CLN3, CLN5, CMBL, CMC1, CMTM6, CMTM7, CNN3, CNOT7, CNRIP1, CNTNAP2, CNTNAP4, COG7, COIL, COL14A1, COL24A1, COL4A1, COL4A2, COL4A3, COL4A4, COL5A2, COL6A1, COL7A1, COMT, COPS3, COPS7B, COPS8, COQ5, COX14, COX6A1, COX6B1, COX7A2L, COX8C, CPD, CPE, CPEB1, CPED1, CPM, CPNE4, CPNE8, CPSF4L, CPXM1, CRABP1, CRACR2A, CRBN, CREB1, CREB3L2, CREB5, CREBZF, CREG2, CRELD1, CRLS1, CRTC3, CRYAB, CRYL1, CRYZ, CSAD, CSDC2, CSE1L, CSF1, CSF1R, CSNK1G1, CSTF1, CSTF2T, CTNNAL1, CTNNB1, CTNND1, CTPS2, CTRB1, CTRB2, CTSK, CTSL, CTSO, CUBN, CUL4A, CUL7, CXCL10, CYB561, CYB561A3, CYBRD1, CYC1, CYP3A4, CYP3A5, CYP4F2, CYRIA, CYYR1, D2HGDH, DAAM2, DAB2, DAG1, DAND5, DAPK1, DAPK2, DBF4, DBH, DCAF10, DCAF7, DCAKD, DCLK1, DCTN1, DDAH1, DDAH2, DDIT3, DDR1, DDX17, DDX18, DDX25, DDX39B, DDX4, DDX49, DDX60, DDX60L, DEDD, DEGS2, DENND2A, DENND5B, DGKB, DGKH, DGLUCY, DHFR, DHH, DHRS7, DHTKD1, DHX35, DHX8, DIAPH2, DIAPH3, DIPK2A, DLGAP5, DLL1, DLL3, DMC1, DMD, DMRTC2, DMTN, DNAAF9, DNAH17, DNAH7, DNAH9, DNAI4, DNAJA1, DNAJA2, DNAJB14, DNAJB4, DNAJB6, DNAJC15, DNAJC2, DNASE1L3, DNM1L, DNTTIP2, DOC2A, DOC2B, DOCK10, DOCK2, DOCK5, DOCK9, DOK6, DOLK, DPCD, DPF3, DPH7, DPPA3, DPT, DPY19L2, DPYD, DPYSL2, DPYSL3, DRAM2, DRC8, DRG1, DSC3, DSE, DSEL, DSG2, DSP, DSTYK, DTX3, DTX3L, DUSP22, DUSP23, DUSP26, DUSP6, DUXB, DYNC1LI1, DYNC2I2, DYNLRB2, DYNLT3, DYSF, EBF1, EBP, ECE1, ECHDC2, ECM2, EDEM2, EDF1, EDNRB, EEF1A2, EEFSEC, EFEMP1, EFEMP2, EFHC1, EFHD2, EFNA3, EFNB2, EFS, EGFLAM, EGLN2, EGR1, EGR3, EHD2, EID1, EIF1B, EIF2AK2, EIF2B5, EIF4E2, EIF4EBP2, EIF4ENIF1, ELAPOR1, ELAVL2, ELF4, ELK1, ELMOD3, ELOF1, EMC10, EMC6, EMP3, EMX2, ENDOD1, ENO2, ENTREP3, EPB41L3, EPCIP, EPDR1, EPHA7, EPHB1, EPHB4, EPM2AIP1, EPN3, EPOR, EPPK1, EPRS1, EPSTI1, EPYC, ERAP1, ERAP2, ERCC6L2, EREG, ERG28, ERI2, ESCO2, ESPNL, ETFBKMT, ETNK2, EVI2A, EXOC6, EXOSC4, EXOSC9, EXPH5, EYA2, EYA4, EZHIP, F10, F2, F5, FAABTP, FABP3, FADS2, FAM110C, FAM111A, FAM131A, FAM13C, FAM153A, FAM168A, FAM174C, FAM185A, FAM194C, FAM20A, FAM217A, FAM222B, FAM228A, FAM240A, FAM9C, FARSB, FAT1, FAXC, FBF1, FBN1, FBP1, FBXL12, FBXO25, FBXO31, FBXO32, FBXO33, FBXO4, FBXO46, FBXO6, FBXW2, FBXW9, FEM1B, FER, FGD4, FGF12, FGF13, FGF14, FH, FHDC1, FHIT, FHL2, FIG4, FIGLA, FIGN, FILIP1L, FIP1L1, FKBP10, FKBP5, FKBP7, FKRP, FLOT1, FLRT2, FLRT3, FMO4, FNBP4, FNDC3A, FNDC3B, FNDC5, FOS, FOSB, FOXL2, FOXL2NB, FOXP1, FOXR1, FRMD3, FRMD8, FRRS1L, FRY, FSBP, FSCN1, FSD1, FSHR, FSIP2, FST, FSTL1, FTCD, FUBP3, FUS, FUT4, FUT9, FXYD2, FYCO1, FZD3, GABBR1, GABRA5, GABRG1, GADD45B, GADD45G, GADD45GIP1, GAL3ST4, GALK2, GALNT10, GALNT7, GAPDH, GARIN1A, GARIN5A, GAS1, GAS2, GAS6, GASK1B, GATA4, GATA6, GATC, GATM, GBP1, GBP3, GBP4, GBP5, GBP7, GCAT, GCM2, GCNT2, GCNT3, GCOM1, GCSAML, GDF2, GDF3, GDF9, GDI1, GDI2, GDPD1, GDPD3, GET3, GFAP, GFRA3, GGH, GGT6, GHR, GINS2, GJA1, GJA3, GJA5, GJB3, GKN2, GLCCI1, GLE1, GLI2, GLI3, GLIPR2, GLRB, GLRX, GLS, GLT8D1, GMNN, GNAZ, GNG2, GNG5, GNL2, GNRHR, GOLGA8A, GOLGA8B, GOLM2, GON7, GPATCH11, GPATCH2L, GPC4, GPC5, GPKOW, GPM6A, GPM6B, GPR108, GPR158, GPR183, GPR22, GPR27, GPR61, GPRASP1, GPRASP2, GPRC5C, GPRIN3, GPS1, GPSM1, GPX1, GPX2, GPX7, GPX8, GRAMD2B, GRB14, GREM1, GRIK1, GRK5, GRXCR1, GSDMD, GSDME, GSPT2, GSTA4, GTF2IRD2, GTPBP8, GTSF1, GUCY1A1, GUCY1A2, GUCY1B1, GUSB, GYG1, H2AC6, H2BC12, H2BC18, H2BC21, H2BC3, H2BC4, H4C9, H6PD, HABP2, HACD3, HAUS4, HCCS, HDAC9, HDX, HEBP1, HECA, HECTD4, HECW2, HEG1, HELZ2, HEMK2, HERC2, HERC4, HES1, HES4, HEY2, HEYL, HIF1AN, HIF3A, HIKESHI, HIPK1, HIVEP2, HK1, HK2, HLTF, HMGA1, HMGA2, HMGB3, HMGCS1, HMGN1, HMGN3, HNMT, HNRNPA0, HNRNPA1, HNRNPA2B1, HNRNPH1, HNRNPR, HOMEZ, HOXA10, HOXB7, HOXD3, HP1BP3, HPRT1, HPSE, HRH1, HS2ST1, HS3ST1, HS3ST3A1, HS3ST3B1, HS6ST1, HSBP1L1, HSD17B1, HSD17B12, HSP90AA1, HSPA1A, HSPA1B, HSPA4, HSPA4L, HSPA9, HSPB1, HSPB8, HSPG2, HTRA1, HTT, ICE1, IDNK, IDS, IFI27, IFI27L2, IFI35, IFI44, IFI44L, IFI6, IFIH1, IFIT1, IFIT2, IFIT3, IFIT5, IFITM1, IFITM2, IFITM3, IFNGR2, IFNLR1, IFT57, IFT74, IGF2BP3, IGFBP2, IGFBP5, IGFBP7, IGSF10, IGSF11, IK, IKBKB, IL10RB, IL11RA, IL17RB, IL18, IL1RAPL2, IL33, IL34, IL4I1, IL4R, IL6R, IL7R, IMMT, IMPA1, INHBB, INIP, INPP4B, INTS6L, INTS7, INVS, IPO7, IQANK1, IQCF2, IQGAP2, IRF1, IRF2BP2, IRF4, IRGM, IRGQ, IRS1, ISL1, ISYNA1, ITFG1, ITFG2, ITGA10, ITGA2, ITGA4, ITGB1, ITGB1BP2, ITGB2, ITGB3, ITGB4, ITGB8, ITIH1, ITM2B, ITPA, ITPKB, ITPR2, IVNS1ABP, JCAD, JRKL, JUN, JUNB, JUND, KANSL1L, KAT6A, KAT6B, KAT7, KATNAL2, KATNBL1, KCNA5, KCNAB3, KCND1, KCNE3, KCNJ13, KCNK1, KCNK5, KCNK9, KCNT2, KCTD12, KDF1, KDM4A, KDM8, KDSR, KHDC1, KHDRBS1, KHDRBS3, KIAA0513, KIF11, KIF13A, KIF18A, KIF1A, KIF21A, KIF22, KIF2A, KIF2C, KIR2DL1, KIRREL1, KIT, KITLG, KIZ, KL, KLF13, KLF2, KLF8, KLHDC1, KLHDC8A, KLHDC8B, KLHL13, KLHL24, KLHL27, KLHL29, KLHL4, KLHL42, KLHL9, KLRC4, KLRG1, KLRK1, KMT2A, KNL1, KPNA2, KPNA7, KRR1, KRT13, KRT19, KRT36, KRT9, L3MBTL4, LACTB, LACTB2, LAD1, LAMA1, LAMB1, LAMB2, LAMC1, LAMP5, LAMTOR4, LAMTOR5, LAPTM4A, LARP4B, LASP1NB, LAYN, LCN12, LCNL1, LDHAL6A, LDHB, LDLR, LDLRAD4, LENG8, LETMD1, LGALS3, LGALS3BP, LGR4, LHFPL6, LHX8, LILRA5, LIMCH1, LIMS1, LIMS2, LIN7A, LIPA, LIPH, LMAN1, LMAN2, LMBR1, LMO7, LNP1, LNX2, LONP1, LOXL2, LOXL4, LPAR6, LPL, LPP, LPXN, LRBA, LRP1, LRP10, LRP1B, LRP2BP, LRP4, LRRC20, LRRC34, LRRC37B, LRRC39, LRRC55, LRRC59, LRRC63, LRRC75B, LRRN2, LRRTM2, LSR, LTBP1, LUC7L3, LY6E, LY75, LYG1, LYPLA2, LZTR1, LZTS1, MAD2L1, MAD2L2, MAEL, MAF, MAFB, MAGEB2, MAGEB5, MAGED1, MAGED2, MAGEF1, MAGEH1, MAGEL2, MAGOHB, MAL2, MAML1, MAMLD1, MAN2B2, MAP3K1, MAP3K13, MAP3K5, MAP3K7, MAP7D2, MAP7D3, MAPK6, MAPKAPK3, MAPKAPK5, MAPRE2, MARCHF11, MARCHF4, MARCKS, MARCKSL1, MARS2, MARVELD1, MAT2B, MATCAP2, MBD6, MBNL3, MBTPS1, MCEE, MCF2L, MCFD2, MCM3, MCTP1, MDK, MDM2, MED12L, MED16, MED25, MEF2A, MEGF11, MEGF6, MEIOB, MEMO1, MESP2, METTL1, METTL15, MEX3A, MEX3B, MFAP2, MFGE8, MFN1, MGARP, MGP, MGRN1, MGST3, MICALL2, MICU3, MIEN1, MIGA2, MINAR1, MINDY1, MINK1, MIS12, MIS18BP1, MIX23, MIXL1, MKRN1, MKX, MLLT11, MLLT6, MLXIP, MMGT1, MMP11, MMP16, MMP27, MMS22L, MOBP, MON1A, MORC4, MORN4, MRAS, MRC2, MRPL11, MRPL20, MRPL37, MRPL55, MRPS15, MSANTD2, MSI2, MSL3, MSMO1, MSRB3, MT1E, MT2A, MTCL1, MTCL2, MTCL3, MTERF1, MTHFD1, MTUS1, MTX1, MUC19, MVD, MYBL2, MYC, MYCN, MYL6, MYL9, MYLK3, MYLK4, MYO10, MYO15B, MYO18A, MYO1D, MYO1H, MYO7B, MYOM3, MYOZ2, MZF1, N4BP2L1, NAB2, NAP1L4, NAPG, NARF, NAV1, NBDY, NBPF12, NBR1, NCAPH, NDE1, NDP, NDRG4, NDUFA2, NDUFB7, NDUFS7, NEDD9, NEK1, NFATC1, NFE2L1, NFE2L2, NFIC, NFKBIE, NGRN, NHERF1, NHLRC2, NHP2, NHSL3, NINL, NKIRAS1, NLK, NLRC5, NLRP11, NLRP5, NMRK2, NNT, NOB1, NOBOX, NOD2, NOL10, NOL12, NONO, NOP56, NOPCHAP1, NOTCH1, NOTCH2, NOX4, NPAS4, NPAT, NPDC1, NPEPL1, NR0B1, NR1H4, NRBP2, NRDE2, NREP, NRIP1, NRIP3, NRP1, NRP2, NRSN2, NRXN3, NSFL1C, NSMCE1, NSUN5, NT5E, NTN1, NTRK3, NUDT1, NUDT13, NUDT17, NUDT22, NUFIP2, NUP210L, NUP42, NUP62, NUP93, NXPE4, NXT2, OAS1, OAS2, OBSL1, OGA, OLFML1, OOSP2, OPALIN, OPN3, OR13C5, OR2C1, OR3A2, OR6J1, OR6Q1, ORAI2, ORAI3, ORMDL1, OSCP1, OSGEP, OSGIN1, OSGIN2, OTUB1, OTUD6B, OVGP1, OXT, P2RX1, P2RX4, P2RX7, P2RY2, P3H1, P4HA1, P4HTM, PAAF1, PABPN1, PADI6, PAG1, PAGE4, PAIP1, PAIP2B, PAK3, PAK4, PAPSS2, PARD3B, PARD6G, PARM1, PARN, PARP11, PARP14, PARP9, PBLD, PBX2, PCCB, PCDH15, PCDH17, PCED1B, PCP4, PCYOX1, PCYT1B, PDCD5, PDE4D, PDE7B, PDE8A, PDE9A, PDGFC, PDGFRL, PDK4, PDLIM1, PDPK1, PDZD11, PDZD9, PDZRN3, PEA15, PEAR1, PEBP4, PEG3, PEX11A, PEX11B, PEX5L, PF4, PFDN2, PFKM, PFKP, PFN1, PGAP4, PGBD4, PGM1, PGRMC1, PHACTR2, PHF11, PHF12, PHGR1, PHKB, PHLDA1, PHYH, PHYHIPL, PIAS1, PIBF1, PID1, PIGK, PIGU, PIP4K2A, PIP4K2B, PIP4K2C, PIP5KL1, PIPOX, PITRM1, PIWIL4, PKD1L3, PKIA, PLA2G12A, PLAAT3, PLAAT4, PLBD1, PLBD2, PLCXD2, PLD1, PLD3, PLEKHA2, PLEKHA4, PLEKHA6, PLEKHG2, PLEKHG4B, PLEKHG7, PLEKHH1, PLEKHH2, PLGRKT, PLLP, PLOD1, PLOD2, PLP2, PLPP5, PLPPR1, PLRG1, PLS3, PLSCR1, PLXDC2, PLXNA2, PLXNB2, PNRC1, POGK, POGLUT3, POLE3, POLE4, POLI, POLR2A, POLR2E, POLR2J, POLR2L, POLR2M, POLR3E, PON2, PORCN, POU1F1, PPIP5K1, PPP1R12B, PPP1R13L, PPP1R1A, PPP1R26, PPP1R3A, PPP1R7, PPP1R9A, PPP2R1A, PPP2R3C, PPP2R5D, PPP4R1, PPT1, PQBP1, PRDM11, PRDM2, PRDM5, PRDX5, PRDX6, PRH1, PRKACA, PRKACB, PRKAG2, PRKAR2B, PRKCE, PRKD1, PRKD2, PRMT6, PRMT8, PROCR, PROK1, PROKR2, PROSER1, PRPF18, PRPF40B, PRPF6, PRR15, PRR3, PRRC2B, PRRG2, PRRT1, PRRX1, PRSS23, PRSS35, PRTFDC1, PSENEN, PSMB7, PSMB8, PSMC5, PSMD10, PSMD14, PSME2, PSMG1, PSMG2, PSMG4, PTAR1, PTBP3, PTCH1, PTGDS, PTGER2, PTGIS, PTGR3, PTMS, PTOV1, PTPN11, PTPRZ1, PTTG1, PUDP, PUM1, PURA, PURB, PUS1, PUS7L, PXMP4, PYCARD, PYGB, PYROXD2, QPRT, QTMAN, RAB13, RAB1B, RAB27B, RAB34, RAB3B, RAB43, RAB7B, RAB9B, RABAC1, RABGAP1L, RABIF, RAD18, RAD51AP1, RAD51D, RAD9A, RAET1E, RAMP1, RANBP3L, RANBP6, RAP2B, RAPGEF3, RASGRF2, RASL11A, RASL12, RASSF5, RASSF6, RASSF9, RB1, RBAK, RBBP8, RBFOX2, RBM24, RBM46, RBM6, RBMS1, RBP1, RBPMS2, RBX1, RCN1, RDH11, REC114, REEP2, REL, RELB, RELL1, REPIN1, REST, RETSAT, REXO2, RFC3, RFLNB, RFX4, RFX5, RFX8, RGCC, RGN, RGP1, RGS17, RGS2, RGS7, RGS8, RHBDD1, RHBDD3, RHBDL1, RHBG, RHOBTB1, RHOBTB3, RHOT2, RHOU, RHOXF1, RHPN1, RIMKLA, RIMKLB, RIMS4, RIN2, RIPK1, RIPOR1, RNASE1, RNASEL, RNF114, RNF150, RNF167, RNF17, RNF187, RNF217, RNF4, RNF5, RNFT1, ROPN1L, RPA1, RPL21, RPL22, RPL23, RPL27, RPL27A, RPL34, RPL36, RPL39, RPL39L, RPL41, RPL6, RPRM, RPS12, RPS15A, RPS17, RPS25, RPS27, RPS29, RPS3, RPS3A, RPS6KB2, RRM2, RSAD2, RSPH4A, RSRP1, RSU1, RTF2, RTL6, RTL8C, RTN4R, RTP1, RTP2, RUFY1, RUNX1T1, RWDD2B, RXYLT1, S100A11, S100A13, S100A16, S100A6, S100B, S1PR1, SAMD9L, SANBR, SAP130, SAP18, SASS6, SAT2, SBDS, SBNO1, SCAF11, SCAMP2, SCAND1, SCAND3, SCD, SCD5, SCG5, SCGB3A2, SCGN, SCN3B, SCYL1, SCYL3, SDC2, SDC4, SDF4, SDHD, SEC14L1, SEC22A, SEC23B, SECTM1, SELENOH, SELENON, SELENOW, SELL, SEM1, SEMA3C, SEMA4C, SEMA6D, SEPHS1, SEPTIN2, SERBP1, SERINC1, SERINC5, SERPINE2, SERPING1, SERPINH1, SERTAD2, SETD1A, SETD3, SETD7, SFPQ, SFRP4, SGCE, SGF29, SGO1, SGPL1, SH3BGRL, SH3BP4, SH3D19, SH3GL2, SH3PXD2A, SH3TC2, SHC2, SHC4, SHCBP1, SHD, SHFL, SHPRH, SIGLEC11, SIGLEC16, SIRPA, SKA1, SKA2, SKA3, SKIC3, SKP2, SLAMF8, SLC12A5, SLC14A2, SLC15A3, SLC16A1, SLC16A4, SLC16A5, SLC16A6, SLC16A7, SLC16A9, SLC17A8, SLC22A17, SLC22A4, SLC22A5, SLC25A24, SLC25A38, SLC25A42, SLC25A45, SLC25A5, SLC27A6, SLC28A2, SLC29A4, SLC2A10, SLC2A11, SLC2A14, SLC2A4RG, SLC30A3, SLC35E1, SLC36A4, SLC37A1, SLC38A1, SLC38A2, SLC38A4, SLC38A8, SLC39A13, SLC39A4, SLC39A8, SLC40A1, SLC41A1, SLC44A1, SLC44A2, SLC46A3, SLC4A1AP, SLC60A2, SLC6A11, SLC7A1, SLC8A1, SLC9A5, SLC9C2, SLF2, SLFN13, SLIT3, SLITRK4, SLITRK5, SLN, SLU7, SLX9, SMAD3, SMAD5, SMAD9, SMAP2, SMARCA1, SMARCAD1, SMARCD3, SMC5, SMCR8, SMIM10L1, SMIM15, SMO, SMOC1, SMS, SNAI3, SNAP25, SNAPC2, SNCA, SNRPN, SNX33, SOCS5, SOD1, SOHLH1, SOHLH2, SORD, SORL1, SOWAHC, SOX12, SOX13, SOX4, SOX6, SP100, SP4, SPAG17, SPARC, SPATA13, SPATA33, SPATA7, SPC25, SPDL1, SPDYE3, SPG7, SPHK2, SPINK13, SPINK2, SPMIP2, SPOCK3, SPON1, SPTLC3, SRARP, SREK1, SRPX, SRRM1, SRRM3, SRSF10, SRSF11, SRSF12, SRSF4, SSB, SSRP1, SSTR3, ST13, ST14, ST6GALNAC3, STAC2, STAG2, STAG3, STARD13, STAT6, STAU1, STEAP2, STK17B, STK31, STK32B, STK32C, STK40, STMN1, STMN3, STON1, STON2, STRADA, STRBP, STRIP1, STT3A, STX8, STXBP6, SUFU, SUGT1, SULF2, SULT1C4, SULT2B1, SURF2, SUSD3, SUSD6, SV2C, SVIL, SVIP, SYCP2L, SYCP3, SYDE2, SYNDIG1, SYNE1, SYNGR1, SYNGR3, SYNGR4, SYNJ2BP, SYNPO2, SYSRN, SYT10, SYT13, SYTL4, TAC1, TACC3, TADA1, TAF4B, TAF5L, TAF7, TAF7L, TAF9B, TAGAP, TANGO6, TAP1, TAPBP, TAS2R14, TAS2R3, TAS2R30, TAS2R31, TAS2R4, TATDN1, TBC1D1, TBC1D2, TBC1D30, TBCA, TBCK, TBL2, TBPL2, TCEA3, TCEAL1, TCEAL2, TCEAL3, TCEAL6, TCEAL7, TCEAL8, TCEAL9, TCF7L2, TDRD1, TDRD12, TDRD5, TDRD6, TDRKH, TEDC2, TEKT2, TENM4, TENT5B, TESMIN, TET1, TEX15, TEX30, TEX48, TFAP2C, TGIF1, THAP2, THAP3, THRB, THSD4, THYN1, TIA1, TIAL1, TIGD3, TIMM17B, TIMM23, TIMP1, TIMP2, TIMP3, TINAGL1, TJP3, TKTL1, TLE2, TLE5, TLE6, TLR4, TM4SF1, TM7SF2, TM9SF1, TMC5, TMED10, TMEFF2, TMEM106A, TMEM107, TMEM120A, TMEM129, TMEM144, TMEM14B, TMEM150C, TMEM161B, TMEM163, TMEM176A, TMEM176B, TMEM178B, TMEM186, TMEM225, TMEM233, TMEM234, TMEM243, TMEM45A, TMEM81, TMEM98, TMLHE, TMPPE, TMSB10, TMSB4X, TMTC1, TMTC3, TNFRSF1A, TNFRSF21, TNFSF4, TNIK, TNNI3, TNS1, TNS3, TNS4, TNXB, TOGARAM1, TOMM34, TOP2B, TOP6BL, TOR1AIP1, TOX, TOX4, TP53I13, TP63, TPCN2, TPGS1, TPI1, TPM4, TPO, TPP1, TRA2A, TRABD2A, TRANK1, TRAPPC2L, TRDMT1, TRERF1, TRIB2, TRIM14, TRIM22, TRIM35, TRIM38, TRIM4, TRIM47, TRIM50, TRIM56, TRIM9, TRIP6, TRIQK, TRIT1, TRMT112, TRMT1L, TRMT6, TRO, TRPC1, TRPC3, TRPV2, TSEN15, TSHZ1, TSLIG3A, TSPAN13, TSPAN31, TSTD1, TTC1, TTC17, TTC23, TTC28, TTC3, TTC34, TTC7A, TTC8, TTC9C, TTI1, TTK, TTL, TTLL3, TTLL7, TUBA1A, TUBA1C, TUBA4A, TUBB, TUBB8B, TUG1, TUNAR, TUT4, TVP23A, TVP23C, TWNK, TWSG1, TXN2, TXNDC11, TXNL4B, TYRO3, TYW2, UBA7, UBAP2L, UBASH3B, UBB, UBE2B, UBE2D3, UBE2E2, UBL5, UBQLN2, UBXN11, UBXN8, UCHL1, UCHL5, UFSP2, UGT3A2, ULK4, UNC13C, UNC80, UPB1, UQCC1, UQCRB, UQCRC1, USP33, USP37, USP51, USP6, UTRN, UXT, VASH1, VASH2, VASN, VEGFA, VEZF1, VILL, VIM, VIT, VKORC1, VPS26C, VPS35L, VPS72, VRK1, VRTN, VSIG10, VSTM4, VWA5A, VWC2, WARS1, WASF1, WASF3, WDR19, WDR35, WDR6, WDR64, WDR76, WDR90, WFDC13, WFDC2, WIPF1, WIPF3, WNT2B, WNT3, WNT5B, WNT6, WSB1, WT1, WWOX, WWTR1, XAF1, XK, XKR8, XPOT, XPR1, XRCC1, XRCC5, YAP1, YEATS2, YPEL5, YY1, ZBED11, ZBTB20, ZBTB22, ZBTB33, ZBTB4, ZBTB8A, ZC3H15, ZC3H4, ZC3H7B, ZC3HAV1, ZCCHC14, ZCCHC2, ZCCHC3, ZDHHC21, ZDHHC3, ZDHHC7, ZEB2, ZFAND2A, ZFP3, ZFP36L1, ZFTA, ZFX, ZIK1, ZKSCAN7, ZMIZ1, ZMYM3, ZMYND19, ZNF143, ZNF146, ZNF148, ZNF154, ZNF160, ZNF175, ZNF197, ZNF215, ZNF254, ZNF260, ZNF273, ZNF275, ZNF280C, ZNF286A, ZNF300, ZNF302, ZNF32, ZNF320, ZNF326, ZNF37A, ZNF385D, ZNF420, ZNF429, ZNF43, ZNF431, ZNF436, ZNF442, ZNF45, ZNF469, ZNF493, ZNF506, ZNF511, ZNF512, ZNF514, ZNF517, ZNF519, ZNF521, ZNF534, ZNF541, ZNF563, ZNF568, ZNF572, ZNF573, ZNF583, ZNF587, ZNF594, ZNF605, ZNF606, ZNF621, ZNF624, ZNF630, ZNF649, ZNF66, ZNF660, ZNF671, ZNF680, ZNF689, ZNF69, ZNF708, ZNF737, ZNF75A, ZNF75D, ZNF763, ZNF780B, ZNF786, ZNF789, ZNF790, ZNF793, ZNF8, ZNF800, ZNF83, ZNF844, ZNF891, ZNRF3, ZSCAN31, ZSCAN32, ZSWIM5
Column: 41467_2024_51185_MOESM4_ESM.xlsx-SU_Data_4-Unnamed_93; 41467_2024_51185_MOESM6_ESM.xlsx-Figure_3D-Unnamed_3; 41467_2024_51185_MOESM6_ESM.xlsx-SU_4A-B-Unnamed_3

Genes (16): ACTA2, ASTN1, CD14, CLSTN2, DDIT4, FCGBP, GSTM1, HPCAL4, IFITM2, PDGFRA, PSMD6, RBBP8, SPARCL1, STAT1, TNFAIP2, TPCN2
Column: 41467_2024_51185_MOESM4_ESM.xlsx-SU_Data_6-Unnamed_8; 41467_2024_51185_MOESM6_ESM.xlsx-Figure_4A-Unnamed_8

Genes (10): CLDN11, FBXL22, HPCAL4, MAL2, MT-CO3, OR2T11, PLA2G5, SFRP1, SOAT1, ZNF687
Column: 41467_2024_51185_MOESM4_ESM.xlsx-SU_Data_6-Unnamed_16; 41467_2024_51185_MOESM6_ESM.xlsx-Figure_4A-Unnamed_16

Genes (281): A2M, ABCG4, ABTB3, ACSL6, ADAM22, ADAMTS7, ADRA2A, AKAP6, ALDH2, ALOX5, ALPK3, ALS2CL, AMER1, ANKRD37, AQP3, ARMH3, ARRB1, ASB1, ASIC4, ASTN1, ATG2A, ATP10A, ATP1A2, ATP2B3, B3GNT7, BAMBI, BBS9, BMP6, BNIP3, C3, CA2, CACNA1A, CARD10, CCBE1, CD1E, CD83, CD84, CDH11, CDKN1A, CELF4, CFL1, CHD5, CHIT1, CHST6, CIPC, CITED4, CIZ1, CKAP4, CLCA2, CLDN2, CLK4, CLN3, CLVS2, CNTN2, COL27A1, COL2A1, COL7A1, COQ10B, CPO, CSMD1, CSPG4, CUL9, CXXC5, CYP19A1, CYP1A2, CYTH3, DAG1, DHRS7, DLG5, DLGAP4, DLK2, DMTN, DMWD, DNAH8, DPRX, DPYSL3, DRP2, DTHD1, ECE1, EFEMP1, EIF3L, ELAVL4, EPB41L2, ETV1, EYS, FAM78A, FAM9B, FATE1, FCRL5, FFAR1, FGFR1, FLG2, FLNC, FOXI2, FOXL2, FRAS1, FRMD1, GABRG2, GALNT16, GATA6, GNB1, GOLGA6L2, GRIA2, GRIP2, GRXCR1, H2AC6, H2AC8, H2BC21, H2BC8, HBB, HBEGF, HDAC4, HIKESHI, HLA-A, HLA-B, HMCN2, HPSE, HSD17B7, HSPA1A, HSPA1B, HSPA5, HSPA6, IGFBP3, IGFN1, IL21R, IL22RA1, IRF1, ITIH1, ITPK1, KCNE3, KCNMA1, KDM4B, KHDC1, KLHDC8B, KLHL30, LACTB2, LAIR1, LDLRAD2, LINC02798, LIPN, LMTK1, LMX1B, LRRC55, LRRN2, LRRN3, LTBP4, MAFB, MAT2A, MDGA1, MED25, MELTF, MGAT3, MRC2, MRPS21, MUC19, MUC2, MUC3A, MUC4, MUC5AC, MUC5B, MUC6, MYH7, MYPN, N4BP3, NCKAP1L, NFIB, NMNAT1, NOS1, NPHS1, NPR1, NXF3, OLFML1, OOSP4B, OPA3, OR2A14, OR4K1, OR51E2, OR56B2, OR7C1, OTUD7B, OXT, P2RX1, PADI3, PAG1, PAX7, PBOV1, PDLIM3, PEA15, PGBD5, PIK3R5, PKD1L1, PKD1L2, PLEC, PLEKHG5, PLK2, PNMA8B, POTEF, POU6F2, PPFIA2, PRKCB, PRSS35, PSMA3, PTCHD1, PTCHD3, PTGDS, PTTG1, PWWP3B, RAMAC, RASGRP4, REC114, RGS2, RGSL1, RNF175, S100A6, SAG, SAT1, SCARB1, SCARF1, SCFD1, SCUBE2, SDF2, SELP, SEMA3C, SERPINI1, SEZ6L, SGSM1, SH3BP5L, SKIC2, SLC25A14, SLC5A9, SMG9, SMOC1, SMPDL3B, SND1, SORL1, SPATA13, SPATA21, SPHK2, SPTA1, ST8SIA5, ST8SIA6, STAB1, STEAP1, STRA6, SZT2, TCF4, TF, TG, TGFBI, TIMP2, TKFC, TMED9, TMEM164, TMEM184B, TMEM215, TMPRSS3, TNIP3, TNS1, TRABD2A, TSPAN9, TTC29, TTC7A, TUBB8B, TXNIP, UBOX5, VASH1, VAV2, VCAM1, WDFY4, WHRN, WNT7B, XKR4, XKR8, ZBED3, ZBTB39, ZFHX4, ZNF264, ZNF319, ZNF728, ZP2, ZP4
Column: 41467_2024_51185_MOESM4_ESM.xlsx-SU_Data_6-Unnamed_24; 41467_2024_51185_MOESM6_ESM.xlsx-Figure_4A-Unnamed_24

Genes (22): ATG2A, BAMBI, C3, CD83, CLK4, DHRS7, DLGAP4, GPC4, HBEGF, HDAC4, HSPA5, IRF1, LTBP4, MRC2, OPA3, PAG1, RGS7, SCARB1, SFRP1, ST6GALNAC3, TCEAL4, TSPAN9
Column: 41467_2024_51185_MOESM4_ESM.xlsx-SU_Data_9-Unnamed_2

Genes (20): AKAP1, AMH, DAZL, DDX4, DYNLL1, FIGLA, FOXL2, IGFBP7, LHX8, LPL, MCM3, NOBOX, SMC3, SOHLH1, STAT3, SUB1, SYCP1, SYCP2, SYCP3, TBPL2
Column: 41467_2024_51185_MOESM6_ESM.xlsx-Figure_2F-Stage; 41467_2024_51185_MOESM6_ESM.xlsx-SU_1H-Stage

Genes (502): A1CF, ACADM, ACLY, ACSF3, ACTA2, ADA2, ADAM28, ADRB2, AFF1, AMELX, ANGPTL1, ANKRD29, ANKRD55, ANLN, ANXA2, ARFGAP3, ARFGEF1, ARMCX1, ARMCX4, ARPC2, ARSA, ASL, ATRAID, ATXN2, AXL, BAZ1A, BICD1, BLVRB, BMP4, BMX, BPIFB4, BRDT, BRMS1L, BTC, C14orf93, C17orf75, C5, C5orf63, CACNA1G, CALR3, CAPNS1, CAPZA1, CAVIN2, CCDC125, CCDC152, CCDC192, CCDC69, CCDC80, CCDC88C, CD164, CD63, CDC42SE2, CDIPT, CDNF, CDYL, CELA2B, CES2, CFDP1, CHCHD4, CHD3, CHI3L1, CHST3, CLEC4M, CLSTN2, CLTB, CLU, CNPY4, CNTNAP1, COLGALT1, COPG2, COPZ2, CPEB1, CPN1, CRAT, CRTC3, CTAG2, CTNNA3, CTRC, CTSK, CUL9, CX3CR1, CYGB, CYP2J2, CYSRT1, CYTIP, DBN1, DCSTAMP, DCTN2, DCXR, DDB2, DDR2, DDX60, DEPDC7, DEXI, DGKH, DIS3, DNAJA2, DNAJB6, DNASE1L1, DTX1, DUS4L-BCAP29, ECPAS, EDC4, EGF, ELAVL2, EMP3, ENDOU, EPB41L4B, EPHX2, ESAM, EVA1C, EXPH5, EXTL2, F2RL3, FAM114A1, FAM149A, FAM32A, FAU, FBXO31, FDXACB1, FGF16, FGFBP2, FMOD, FNBP1, FNTB, FOSL2, FOXI1, FYCO1, GAB1, GABRG1, GAGE12J, GAS2L1, GATA6, GBE1, GCH1, GJA1, GLYATL2, GMCL1, GNRH2, GPAT2, GPATCH3, GPM6B, GPR146, GPR50, GPRC5D, GPX8, GRK6, GRPEL2, GSTA3, GSTP1, H2AC8, H2AJ, H4C13, HBS1L, HCK, HDAC8, HEPHL1, HEXB, HGSNAT, HHIPL1, HMGA2, HOXA6, HSPG2, HTR3E, IER3IP1, IFI16, IFI44, IFNA13, IFNB1, IGFBP4, IGFBPL1, IGSF3, IL11RA, IMPA1, INA, INPP5A, INSIG1, IPO9, IQCM, IRAK2, IRF2, IRS4, ITFG2, ITGA6, ITIH3, ITLN2, JAK3, KCNH7, KCNK5, KCNS3, KDM6B, KEL, KIAA1191, KIF11, KL, KLHL3, KLHL9, KLRB1, KRT15, KRT35, KRT5, KRTAP5-9, LCORL, LEMD1, LGALS1, LINGO4, LOXL1, LRATD2, LRRC14, LRRC32, LRSAM1, LTBR, LYN, MAGEC3, MAP2K1, MED17, METTL1, MGARP, MIDN, MORC4, MPPED2, MRPL51, MRPS27, MS4A18, MS4A6A, MTCH1, MTHFD2L, MTMR11, MTTP, MYCBP, MYD88, MYH2, MYL12B, MYL9, MYO15A, NAA30, NAT8, NDC1, NDUFS8, NEK1, NELFE, NGFR, NKAIN1, NKIRAS2, NKPD1, NOL4, NPNT, NRM, NTMT2, NUDT2, OAF, OLFM2, OPCML, OPHN1, OR10G7, OR11L1, OR1L1, OR4K5, OR6Q1, OR8D2, OVCH1, OXLD1, P2RX4, PACSIN1, PAPOLA, PAQR8, PARP15, PARP8, PARP9, PDP2, PEX1, PHAF1, PHF11, PIGM, PIWIL1, PKP2, PLA2G1B, PLAA, PLCG2, PLEKHA5, PLEKHB1, PLEKHG6, PLSCR1, POGK, POLH, PON3, POU5F2, PPP2CA, PPP4R2, PRIMPOL, PRKAG2, PRMT2, PROCA1, PRR4, PRTFDC1, PTF1A, PTGER2, PTH2R, PTPRA, PURA, PUS1, PWWP2B, PYGO1, RAB24, RAB34, RACK1, RAPGEF3, RASL12, RASSF5, RBBP8, RBMXL3, RBP1, RFX5, RGS8, RHOBTB1, RILPL1, RIMS2, RNASE1, RPL10, RPL10A, RPL11, RPL13, RPL13A, RPL14, RPL17, RPL18A, RPL19, RPL21, RPL24, RPL26, RPL27, RPL27A, RPL30, RPL31, RPL34, RPL35, RPL35A, RPL37, RPL37A, RPL39, RPL41, RPL5, RPL8, RPL9, RPLP1, RPLP2, RPP25L, RPS11, RPS12, RPS13, RPS14, RPS15, RPS15A, RPS16, RPS18, RPS19, RPS21, RPS23, RPS24, RPS25, RPS27, RPS27A, RPS28, RPS29, RPS3A, RPS4X, RPS5, RPS6, RSPH1, RSPH3, RSPO2, RTL8C, RTN2, RUFY3, RUMY1, RUNX1T1, S100A10, S100A6, SAFB2, SALL4, SCAMP5, SDHAF1, SEC11A, SEL1L3, SELENON, SERPINA10, SERPING1, SETD7, SFSWAP, SGO1, SH3BP2, SH3BP4, SH3GLB2, SHC4, SHQ1, SIRT4, SLC16A13, SLC16A9, SLC18A2, SLC23A3, SLC24A1, SLC25A18, SLC25A42, SLC35C1, SLC39A11, SLC68A1, SLC6A14, SLC9A3, SLC9A4, SLK, SMARCA1, SMDT1, SMIM26, SNCA, SNRPD2, SNX10, SNX24, SOWAHB, SPAG8, SPATA12, SPINT3, SRSF12, ST6GALNAC4, STARD6, STRC, SUOX, SVOP, SYPL1, TACC1, TADA3, TAL1, TAS2R5, TBC1D25, TCEAL5, TCIM, TCTN1, TET1, TFAM, TFCP2L1, TGFB1I1, TGFB2, THAP11, TIMP1, TLR3, TMCO4, TMEM147, TMEM177, TMEM192, TMEM255B, TMEM259, TMEM267, TMEM38A, TMEM70, TMTC1, TNFRSF10D, TNFRSF1B, TOMM20L, TPCN1, TPCN2, TPD52L3, TPM2, TRABD2A, TRAPPC6B, TRIM16, TRIM25, TRIM4, TSEN15, TSNARE1, TSPO, TTLL8, TYW2, UBE2G2, UBE2L6, UBE2W, UGDH, ULBP3, UQCC5, UQCRB, UROD, USE1, USH2A, USP26, VASH1, WBP2NL, WDR45, WIF1, WNT9B, XKR7, XPOT, ZBED11, ZBED5, ZBTB4, ZC2HC1A, ZFP57, ZKSCAN1, ZNF292, ZNF32, ZNF491, ZNF496, ZNF512, ZNF595, ZNF805
Column: 41467_2024_51185_MOESM6_ESM.xlsx-Figure_3B-Unnamed_0; 41467_2024_51185_MOESM6_ESM.xlsx-SU_4C-adult_primordial_vs_intermediate_full_set

Genes (19): ABCA8, CCDC157, CHCHD5, DDX23, DOK5, DSC3, GLIPR2, GPC4, GPX7, HIF3A, KCNQ3, NHERF1, ORAI3, PLAAT4, RGS7, ST6GALNAC3, TCEAL4, TH, TIMP3
Column: 41467_2024_51185_MOESM6_ESM.xlsx-Figure_4A-Unnamed_0

Genes (550): AASS, ABCB4, ABO, ACSS3, ADAD1, ADAMTS5, ADGRG1, ADM, AHNAK, AIFM1, AKAP12, AKR1C1, AKT1, ALCAM, ALDH1A1, ALDOC, ALOX5, AMH, AMHR2, AMOTL2, ANG, ANP32E, APOBEC3C, APOBEC3F, APOBEC3G, APOE, APOL1, APOL2, APOL6, ARLN, ARMCX1, ARMCX2, ARMCX3, ARMCX5-GPRASP2, ARRDC1, ARSD, ASS1, ATF3, ATP1A1, ATP1B2, AXL, B2M, B3GNT7, BACE1, BEX1, BEX3, BEX4, BEX5, BLACAT1, BLVRB, BMP3, BORCS5, BST2, BTC, BTN3A1, BTN3A2, C10orf71, C1R, C1RL, C1orf115, C1orf141, C3orf62, C4BPB, CA11, CAB39L, CACNB3, CALCRL, CALD1, CAMK2N1, CAPNS1, CARD16, CARF, CAVIN1, CBLB, CBX6, CCDC184, CCDC68, CCDC80, CCKBR, CCNJL, CD22, CD40, CD63, CD74, CDA, CDO1, CERS5, CES3, CFAP69, CFAP91, CFHR1, CFI, CHCHD10, CHL1, CHRNA10, CHST3, CLEC4M, CLIC1, CLIP3, CLU, CMBL, CNN3, COL14A1, COL4A1, COL4A3, COL4A4, COL6A1, COMT, CPE, CPLX4, CRACR2A, CREG2, CRHBP, CRISPLD1, CRYL1, CSE1L, CST3, CTDSP1, CTF1, CTSO, CYBC1, CYSLTR2, DACT3, DAG1, DAND5, DDAH2, DENND6A, DHH, DHRS4L2, DLC1, DOCK10, DOK4, DPH7, DPYD, DPYSL3, DRC7, DSC3, DSP, DTX3, DTX3L, DUSP1, DUSP6, DUXB, ECRG4, EFEMP2, EFHD2, EFNA1, EFS, EGFR, EGR1, EID1, EMX2, ENC1, ENDOD1, EPDR1, EPHA7, EPM2AIP1, EPN3, ERAP2, ERBB3, EXOC7, EXOSC2, F5, FAM110C, FAM114A1, FANCB, FEZ1, FGF12, FGF2, FHL2, FKBP7, FKBP9, FLRT2, FMOD, FOS, FOXL2, FOXL2NB, FOXP2, FSCN1, FSTL1, FXYD6, G0S2, GABBR1, GADD45B, GADD45G, GAGE2A, GAK, GALNT10, GAS6, GATA4, GATM, GBP1, GBP2, GBP4, GCNT3, GFM2, GJA1, GLO1, GLYCTK, GNAL, GNAQ, GPC6, GPRIN3, GPX3, GRAMD1B, GREM1, GSN, GSTA4, GUCY1A1, GUCY1A2, GYPC, H1-3, HAUS4, HEG1, HES1, HEYL, HLA-A, HLA-B, HLA-C, HLA-DPA1, HLA-DPB1, HLA-DRA, HLA-DRB1, HLA-E, HLA-F, HOPX, HPCAL4, HPSE, HRH1, HS3ST1, HS6ST2, HSPA1B, HTRA1, IFI16, IFI44, IFIH1, IFIT3, IFITM1, IFITM2, IFITM3, IFT57, IFT70A, IGFBP2, IGFBP4, IGFBP5, IGFBP7, IL6R, IL6ST, ITGA2, ITGB8, ITM2B, IVNS1ABP, JCAD, JUN, JUNB, KCNAB3, KCNE3, KIRREL1, KLHDC8B, KRCC1, KRT8, LAMB2, LAMP5, LARP6, LGALS3, LGALS3BP, LIN7A, LIPH, LIX1L, LPP, LRATD1, LRP1, LRRC4, LRRN2, LURAP1L, LY6E, MAFF, MAGED2, MAMLD1, MAOA, MAOB, MARCKS, MARCKSL1, MARVELD1, MARVELD2, MCFD2, MED18, MFAP2, MFSD12, MGARP, MID1IP1, MIDN, MIGA2, MKX, MOBP, MORN4, MPPED2, MRC2, MSANTD4, MT1E, MT2A, MTARC2, MTF2, MX1, MYC, MYCN, MYL9, MYLK3, N4BP2L1, NAAA, NAB2, NCAPH2, NDN, NDP, NDRG2, NES, NID1, NKAPL, NOTCH3, NR1H4, NRARP, NRP1, NTN4, NTRK2, NUPR1, OAS1, OBSL1, OCIAD1, P3H3, PABPC5, PAPSS2, PARM1, PARP9, PCDH17, PCED1B, PDE7B, PDGFA, PDGFC, PDGFRB, PDK4, PEAR1, PEG3, PEX6, PF4, PGBD5, PGM1, PHLDA1, PIP4P2, PJVK, PKD2, PKIA, PLA2G5, PLAAT3, PLAAT4, PLD1, PLP2, PLS3, PLTP, POGLUT1, POGLUT3, POLD1, PPFIBP1, PPP1R1A, PRKACB, PRKAR2B, PROCR, PROK1, PRRX1, PRSS23, PSMB8, PSMB9, PSME1, PTGDS, PTGER4, RAB13, RAB34, RAB3B, RAP1GDS1, RASSF4, RBP1, RCN1, REEP6, REG3G, RGN, RHBG, RHOC, RHOU, RIPOR1, RNASE1, RNASEH2C, RNF150, RNF5, RPL13A, RPL21, RPL23, RPL27, RPL27A, RPL34, RPL37, RPL39, RPL41, RPL9, RPLP2, RPRM, RPS12, RPS15A, RPS16, RPS17, RPS27, RPS29, RPS3, RPS8, RRAD, RTP4, S100A6, S1PR1, SAMD9L, SAT2, SCD, SCD5, SCPEP1, SDC2, SDC4, SELENOP, SELL, SEMA4D, SEPTIN6, SERINC1, SERPINA5, SERPINE2, SERPING1, SERPINH1, SGCE, SGIP1, SH3BGRL, SH3BP4, SIGLEC11, SLC15A3, SLC16A9, SLC17A8, SLC25A45, SLC36A4, SLC37A3, SLC38A1, SLC39A13, SLC40A1, SLC44A1, SLC44A2, SLC44A5, SLC9C2, SLCO6A1, SMARCA1, SMOC1, SPARC, SPARCL1, SPATA13, SPRR2F, STAR, STARD13, STEAP2, STON1, SULF1, SULT1A1, SULT1C4, SUOX, SVIL, SYNPO, SYNPO2, SYT11, TBCK, TCEA3, TCEAL1, TCEAL2, TCEAL3, TCEAL6, TCEAL7, TCEAL9, TGIF1, THEM4, TIMP1, TIMP2, TIMP3, TK1, TLL2, TM4SF1, TMEM150C, TMEM176A, TMEM176B, TMEM47, TMSB10, TNFRSF14, TNNC2, TNS2, TNS3, TOE1, TOMM7, TPM2, TPT1, TRAPPC9, TRIM22, TRIM25, TRIM38, TRIM4, TRIM56, TRIM69, TRO, TRUB2, TSPO, TST, TTC8, TTYH1, TUBA1A, TYRO3, UBA7, UBE2D3, UBE2L6, UBE2QL1, UTRN, VDR, VIM, VPS33A, VSIG10, VSTM4, VWC2, WASF3, WFDC13, WIPF3, WNT2B, WNT6, WT1, WWTR1, YAP1, ZBTB20, ZBTB4, ZC3HAV1, ZKSCAN1, ZMIZ1, ZNF275, ZNF311, ZNF347, ZNF395, ZNF431, ZNF45, ZNF559, ZNF621, ZNF703, ZNF71, ZNF75D, ZNF81, ZSWIM5
Column: 41467_2024_51185_MOESM6_ESM.xlsx-Figure_5C-Unnamed_0

Paper: PMC11339373 (part 4 of 11)
